Paper: PMC11917041
Gene lists read by software from the paper's tables and supplementary files (Rummagene). Names were converted to human gene symbols, whatever the organism studied; row order is not kept.

Column: 12920_2025_Article_2110.nxml-Table_2-Unnamed_4
Genes (19): ADAMTS19 CCL13 CCL24 CLCA1 DIPK2B FBN2 GJB6 GK3 GSTM1 HAS2 KRT24 MAMDC2 MMP1 SLC6A3 TIMD4 TRPM5 UCN3 ZNF705A ZSCAN1

Column: 12920_2025_2110_MOESM1_ESM.docx-0-Gene
Genes (6): CCL13 CCL24 CCL7 FBN2 FN1 TIMD4

Column: 12920_2025_2110_MOESM1_ESM.docx-1-Gene_Symbol
Genes (10): AURKB BUB1B CCNA2 CCNB1 CDCA8 CDK1 EXO1 KIF11 PLK1 TOP2A

Column: 12920_2025_2110_MOESM3_ESM.xlsx-Sheet1-Common_upregulated_genes
Genes (139): ADAM19 ALDH1A2 ANLN ANTXR2 APOBR APOL6 ARHGAP11A ASPM ATAD2 ATP2B4 AURKA BRCA1 BRCA2 BRIP1 BUB1 BUB1B CCDC88A CCIN CCL13 CCL24 CCL7 CCNB2 CCND2 CCNE2 CCR2 CD109 CD226 CDC6 CDK1 CENPE CENPF CENPK CEP152 CEP55 CHEK1 CIP2A CKAP2L CLEC2D CLEC5A CLSPN CPAP CTNNB1 CYBB CYBRD1 DDX39B DIAPH1 DKK2 DLGAP5 DUSP6 E2F2 ETS1 EXOC5 EZH2 F13A1 FAM111B FANCG FCGR2B FLRT2 GABBR1 GINS4 GMFB GOLIM4 GPCPD1 GRK5 H2AC14 H2BC10 H2BC3 HELLS HMGCR HMMR HYCC1 IL2RA IL7R ITGA5 ITGB1 ITGB3 KIF11 KIF14 KIF15 KIF18A KIF20B KIF23 KNL1 KNTC1 LPL LRRFIP1 MATK MCM10 MCOLN3 MELK MIS18BP1 MKI67 MRC1 NCAPG NCAPH NDC80 NFE2L3 NHSL2 OSBPL11 OTULINL PARPBP PHF19 PPP3CA PWP2 RBPJ RNASE1 RP2 RRM2 SCN9A SDC2 SERPINE1 SGO1 SHCBP1 SLC28A3 SLC44A1 SMC4 SMC6 SNX22 SPAG5 SPC24 SPINK1 STARD4 STK17B SYT11 TATDN2 TGFBR1 TMEM163 TMX3 TMX4 TOP2A TPCN2 TPX2 TRAPPC5 TTK TTL VCAN VDR ZDHHC20 ZNF699

Column: 12920_2025_2110_MOESM3_ESM.xlsx-Sheet1-Common_downregulated_genes
Genes (1885): AADAT ABCA10 ABCA13 ABCA4 ABCA8 ABCC12 ABCC8 ABCG8 ABHD12B ABLIM1 ABO ACADL ACAN ACKR2 ACKR4 ACP7 ACSBG1 ACSBG2 ACSM2A ACSM2B ACY3 ADAM11 ADAMTS10 ADAMTS12 ADAMTS13 ADAMTS14 ADAMTS17 ADAMTS18 ADAMTS19 ADAMTS8 ADAMTS9 ADAMTSL1 ADAMTSL3 ADCY2 ADCY5 ADGB ADGRB2 ADGRF1 ADGRG1 ADGRL2 ADGRL3 ADGRV1 ADH1C ADHFE1 ADPRHL1 ADRA1A ADRA2A ADSS1 AFAP1 AGAP1 AGBL2 AGBL4 AGR2 AIF1L AJAP1 AK7 AK8 AKAP14 AKAP6 ALDH1L1 ALDH3B2 ALDOB ALOX12B ALOX15B ALS2CL ALX4 AMER2 AMER3 AMOT AMOTL2 ANGPT1 ANK3 ANKDD1B ANKFN1 ANKK1 ANKMY1 ANKRD23 ANKRD30A ANKRD30B ANKRD31 ANKRD35 ANKRD45 ANKRD53 ANKRD65 ANKRD66 ANKS1B ANKS6 ANKUB1 ANO1 ANO2 ANO3 ANO9 ANTXR1 AP1M2 APELA APLNR APOBEC4 AQP10 AQP4 AQP6 ARFGEF3 ARHGAP28 ARHGAP29 ARHGAP32 ARHGAP33 ARHGAP39 ARHGAP42 ARHGAP44 ARHGAP8 ARHGEF16 ARHGEF17 ARHGEF33 ARHGEF37 ARHGEF38 ARHGEF4 ARK2C ARMC2 ARMC3 ARMC9 ARPP21 ARSJ ARX ASAP3 ASB14 ASCL1 ASCL3 ASIC1 ASIC2 ASIC4 ASS1 ASTN1 ASTN2 ASXL3 ATCAY ATG9B ATP10B ATP1A2 ATP2B3 ATP2C2 ATP4A ATP6V0A4 ATP6V1C2 ATP8A2 ATP8B1 ATRNL1 AUTS2 AVPR1A AXIN2 B3GALT5 B4GALNT1 B4GALNT3 B4GALNT4 B9D1 BAIAP2L1 BAIAP2L2 BAIAP3 BARX2 BBOF1 BCAM BCAS1 BCO1 BDNF BEND5 BEND7 BEST3 BEST4 BICC1 BICDL2 BLACAT1 BMERB1 BMP3 BMP4 BOC BPIFB2 BRDT BRSK2 BSN BSPRY BTBD16 BTG4 BTNL9 C10orf53 C10orf95 C11orf16 C11orf91 C11orf97 C12orf56 C16orf89 C19orf33 C19orf44 C1QTNF8 C1orf116 C1orf87 C20orf96 C21orf58 C22orf15 C22orf23 C2CD4B C2CD4C C2orf81 C3orf52 C6orf118 C6orf132 C6orf52 C7orf57 C9orf152 C9orf43 CA10 CA8 CABCOCO1 CABYR CACHD1 CACNA1B CACNA1C CACNA1D CACNA1F CACNA1H CACNA1I CACNA1S CACNA2D1 CACNA2D2 CACNB2 CACNG4 CACNG5 CADPS CADPS2 CALN1 CAMK2A CAMK2B CAP2 CAPN13 CAPN14 CAPN5 CAPN8 CAPN9 CAPS CAPSL CASZ1 CATIP CATSPERD CAV2 CBLC CBLN2 CC2D2A CCDC110 CCDC136 CCDC146 CCDC157 CCDC158 CCDC160 CCDC17 CCDC180 CCDC187 CCDC188 CCDC190 CCDC191 CCDC24 CCDC30 CCDC33 CCDC40 CCDC60 CCDC74A CCDC74B CCDC78 CCDC8 CCDC81 CCDC85A CCDC88C CCDC89 CCL19 CCN2 CCNO CD164L2 CD200R1L CD72 CDC20B CDH13 CDH26 CDH7 CDH8 CDHR3 CDHR4 CDKL2 CDNF CDON CEACAM6 CEACAM7 CELF4 CELSR1 CEP126 CERKL CES4A CETN2 CFAP100 CFAP107 CFAP119 CFAP126 CFAP141 CFAP144 CFAP157 CFAP161 CFAP20DC CFAP210 CFAP221 CFAP251 CFAP263 CFAP276 CFAP299 CFAP43 CFAP44 CFAP46 CFAP47 CFAP52 CFAP53 CFAP54 CFAP57 CFAP61 CFAP65 CFAP68 CFAP69 CFAP73 CFAP74 CFAP77 CFAP90 CFAP91 CFAP96 CFAP97D2 CFAP99 CFTR CGN CGNL1 CHAD CHADL CHD5 CHRD CHRDL2 CHRM2 CHRNA4 CHRNB4 CHST5 CHST9 CIART CIBAR2 CIDEC CIMAP1B CIMAP2 CIMIP1 CIMIP2B CIMIP2C CIMIP5 CIMIP6 CIROZ CKMT1A CKMT1B CLDN10 CLDN9 CLSTN2 CLXN CMTM8 CMYA5 CNFN CNGA3 CNGA4 CNKSR1 CNKSR2 CNKSR3 CNN1 CNN3 CNNM1 CNTD1 CNTN2 CNTN3 CNTN4 CNTNAP1 CNTNAP2 CNTNAP3B CNTNAP5 COBL COBLL1 COL11A1 COL14A1 COL16A1 COL20A1 COL25A1 COL28A1 COL2A1 COL4A3 COL4A6 COLEC11 COMP CPAMD8 CPEB1 CPT1C CRACDL CRACR2B CRB1 CRB2 CREB3L1 CRHR2 CROCC CROCC2 CRTAC1 CRX CRYM CSMD2 CSMD3 CSRNP3 CTCFL CTF1 CTTN CTTNBP2 CTXN1 CTXND1 CXCL17 CXCL6 CXXC4 CYP11A1 CYP2A13 CYP2B6 CYP2C18 CYP2C19 CYP2C8 CYP2E1 CYP2F1 CYP2J2 CYP46A1 CYP4A22 CYP4F11 CYP4Z1 CYSRT1 D2HGDH DAB1 DAB2IP DAW1 DBNDD1 DCC DCDC1 DCDC2B DCLK1 DCT DCX DDAH1 DDC DDX25 DENND2A DENND2B DENND2C DENND6B DEPP1 DERL3 DEUP1 DGKB DGKI DIPK2B DKKL1 DLEC1 DLG2 DLK1 DMD DMGDH DMKN DMPK DMRT2 DMRT3 DMRTA2 DMWD DNAAF1 DNAAF3 DNAAF8 DNAH1 DNAH10 DNAH11 DNAH12 DNAH2 DNAH3 DNAH5 DNAH6 DNAH7 DNAH8 DNAH9 DNAI1 DNAI2 DNAI3 DNAI4 DNAI7 DNAJB13 DNAJC22 DNALI1 DNHD1 DOC2A DOCK6 DOK4 DOK7 DPCD DPF1 DPP10 DPP6 DPYSL5 DRC1 DRC10 DRC11 DRC12 DRC2 DRC3 DRC4 DRC5 DRC7 DRC8 DRC9 DRD2 DSCAML1 DSPP DTHD1 DTX3 DUOX1 DUOX2 DUOXA1 DUSP15 DYDC2 DYNC2I1 DZANK1 DZIP1 E2F5 EBF2 EBF4 ECT2L EDA EDAR EEF1A2 EFCAB12 EFCAB6 EFCC1 EFHB EFHC1 EFHC2 EFHD1 EFNB2 EFR3B EFS EGFL6 EGFL7 EGFLAM EGFR EGLN3 EHF EIF4E1B ELAPOR1 ELAVL2 ELAVL3 ELF3 ELFN2 ELMO3 ELMOD1 ELN EML1 EML5 EML6 EMP2 EMX1 EMX2 ENAH ENAM ENKUR ENO4 ENPP3 ENTPD2 ENTPD3 EPCAM EPHA10 EPHA2 EPHA5 EPHB3 EPHX2 EPN3 EPPIN EPS8L1 EPS8L2 ERBB2 ERICH2 ERICH3 ERICH5 ERICH6 ERICH6B ERN2 ESPN ESRP1 ESRP2 ESRRG ETV1 ETV4 EVA1A EVA1B EVA1C EVPL EXD3 EXOC3L2 EXPH5 EXTL1 EYA1 EYA2 EYA4 F7 FA2H FAAH FAM107A FAM149A FAM153A FAM167A FAM178B FAM181B FAM216B FAM221B FAM227A FAM81A FAM81B FAM86B1 FANK1 FAT4 FAXC FBLIM1 FBN3 FBXL2 FBXL7 FBXO16 FBXO17 FBXO36 FBXW10B FBXW9 FCGBP FCN3 FDCSP FER1L5 FER1L6 FGD1 FGF1 FGF12 FGF17 FGF5 FGFBP2 FGFR3 FGFR4 FHAD1 FHIP1A FHOD3 FILIP1 FKBP10 FLACC1 FLNC FLT4 FMN2 FMO2 FMOD FN3K FNBP1L FNDC1 FNDC11 FOXA1 FOXA3 FOXJ1 FOXN1 FOXN4 FOXP2 FOXQ1 FRAS1 FREM1 FRMD1 FRMD5 FRMPD2 FRMPD4 FRRS1L FSCN2 FSD1 FSIP2 FSTL1 FTL FUT6 FUT9 FXYD3 FYB2 FZD3 GABBR2 GABRA2 GABRB2 GABRE GABRG2 GABRG3 GABRQ GAD1 GADL1 GALNT13 GALNT16 GALNT9 GALNTL6 GAMT GAREM1 GARIN1B GARIN5A GARNL3 GAS2L2 GATA6 GBP6 GCAT GCK GDA GDF7 GDNF GFAP GFRA1 GHR GIPC2 GIPR GJB1 GLB1L2 GLI2 GLI3 GLIS3 GLRA3 GLS2 GMNC GNA14 GNAL GNB3 GOLGA6L2 GOLGA6L6 GOLGA6L7 GPC1 GPIHBP1 GPR143 GPR158 GPR162 GPR173 GPR26 GPR78 GPRC5A GPRC5C GPRIN2 GPT2 GRAMD2B GRB7 GREB1L GREP1 GRHL2 GRIA1 GRIA2 GRIA3 GRIA4 GRID1 GRID2IP GRIK2 GRIK3 GRIN1 GRIN2B GRIN2C GRIN3B GRM4 GRM6 GRM7 GRM8 GRTP1 GSDMC GSG1L GSTA1 GSTA2 GUCY1A2 GUCY2D GXYLT2 GYG2 HABP2 HAP1 HCN1 HCN4 HEATR4 HECW1 HEPACAM HEPHL1 HES4 HES7 HEY1 HGFAC HHATL HHIPL1 HHLA2 HID1 HIF3A HIP1R HLA-DQA2 HMCN2 HMGA2 HNF1A HNF1B HNF4A HNF4G HOGA1 HOOK1 HPDL HPSE2 HPX HRC HRK HS3ST5 HS3ST6 HSD11B2 HSD17B13 HSD17B2 HSF4 HSFX2 HSPA12A HSPG2 HTR1F HTR4 HUNK HYDIN HYKK IER3 IFT140 IFT172 IFT22 IFT38 IGDCC3 IGF1 IGF2BP2 IGFBP5 IGSF1 IGSF3 IGSF9 IL12A IL17A IL17RD IL17RE IL22RA1 IL40 IL5RA ILDR1 INSRR INTU IP6K3 IQANK1 IQCH IQCK IQUB IRS1 IRS4 IRX1 IRX2 IRX5 IRX6 ISL1 ISLR ISLR2 ISM2 ITGA8 ITGB4 ITGBL1 ITIH6 ITPRID1 IYD JAKMIP3 JPH1 JPH2 JPH3 JUP KALRN KASH5 KATNAL2 KBTBD12 KCNA1 KCNA7 KCNB1 KCNB2 KCNC1 KCNC2 KCNH1 KCNH2 KCNH3 KCNH5 KCNH6 KCNIP3 KCNJ16 KCNJ6 KCNJ9 KCNK1 KCNK10 KCNK12 KCNK2 KCNK3 KCNK9 KCNQ2 KCNQ3 KCNRG KCNT1 KCNU1 KCTD1 KCTD19 KDF1 KIAA1217 KIAA1549 KIAA1671 KIAA2012 KIF12 KIF17 KIF19 KIF1A KIF21A KIF26B KIF6 KIF9 KIRREL3 KLC3 KLF15 KLF5 KLHL32 KLHL41 KLK10 KLK11 KLK13 KLK14 KLK6 KNDC1 KPNA7 KRT15 KRT18 KRT80 KSR2 LAMA2 LAMA5 LAMB4 LAMC2 LAMC3 LARGE1 LARGE2 LARP6 LCA5 LCA5L LCN12 LCN2 LDB3 LDLRAD1 LDLRAD2 LDOC1 LEKR1 LGALS9B LGALS9C LGI1 LGI3 LGI4 LGR4 LGR6 LHFPL4 LHX9 LIAT1 LIFR LIMCH1 LIPE LIPG LIPH LMCD1 LMNTD1 LMO7 LMTK3 LMX1B LNX1 LONRF2 LOX LOXL4 LPAR3 LPO LRATD1 LRGUK LRIG1 LRP1B LRP4 LRP6 LRRC1 LRRC10B LRRC18 LRRC23 LRRC26 LRRC31 LRRC36 LRRC3B LRRC43 LRRC46 LRRC49 LRRC4C LRRC56 LRRC66 LRRC7 LRRC71 LRRC73 LRRC74B LRRIQ1 LRRIQ3 LRTOMT LTK LURAP1L LY6H LY6K LYPD6B LZTS3 MAB21L4 MACROD2 MAGI1 MAGI2 MAGI3 MAGIX MAJIN MAL2 MALL MANSC4 MAP1A MAP1B MAP1LC3A MAP2 MAP3K19 MAP3K9 MAP6 MAP7 MAP7D2 MAPK10 MAPK15 MAPK4 MAPK8IP2 MAPRE3 MARCHF10 MARCHF4 MARK1 MARVELD3 MASP1 MAST1 MAT1A MCC MCF2L MCIDAS MDGA2 MDH1B MDK MECOM MEIG1 MEIS1 MEIS2 METRN MEX3A MGAT4C MGAT5B MICAL3 MICALL2 MICU3 MID1 MID2 MIPOL1 MISP MKX MMP16 MMP21 MMRN2 MNS1 MOBP MOCS1 MOK MORN1 MORN2 MORN3 MORN5 MOV10L1 MPDZ MPL MPPED1 MROH2A MROH2B MS4A8 MSI2 MSLN MST1R MT-CO2 MT-ND3 MT1E MT3 MTCL1 MTMR7 MTSS2 MTUS1 MTUS2 MUC1 MUC15 MUC16 MUC19 MUC3A MUC4 MUC5AC MUCL1 MYBPC1 MYCBPAP MYCT1 MYH1 MYH10 MYH13 MYH14 MYH2 MYH4 MYH6 MYH7 MYH7B MYH8 MYLK MYLK3 MYO1B MYO3B MYO5B MYO5C MYOCD MYOM3 MYPN MYRIP MYT1L NAALADL2 NALCN NALF1 NANOG NANOGP8 NAT16 NAV2 NBEA NCAN NDRG2 NDRG4 NEBL NEDD4L NEFM NEIL1 NEK10 NEK5 NELL1 NEO1 NEURL1 NEUROD2 NFATC4 NFIB NFIX NGEF NHERF2 NHLH2 NHS NINL NKAIN3 NKX2-1 NLRP14 NLRP4 NLRP5 NMBR NME5 NME9 NOS1 NOS1AP NOS2 NOTCH3 NOVA1 NOVA2 NOX4 NOX5 NOXO1 NPAS1 NPAS2 NPAS3 NPDC1 NPHP1 NPM2 NPNT NPR2 NPTX1 NPTX2 NQO1 NR1I2 NR2E3 NR2F2 NR3C2 NRAP NRARP NRG3 NRG4 NRK NRXN1 NRXN3 NTM NTN5 NTNG1 NUAK1 NUCB2 NUMBL NWD1 NXN NXPH3 NYAP1 OBSCN OBSL1 ODAD1 ODAD2 ODAD3 ODAD4 OLFML2A OMG OMP ONECUT2 ONECUT3 OPCML OPRD1 OR10H5 OR2A5 OR3A3 OR5A2 OR5AS1 OR7C1 OSBPL6 OSCP1 OSMR OSR1 OTOA OTOF OTOG OTOGL OTUD6A OTUD7B OTX1 OVOL2 P2RX6 P3H3 PACRG PACSIN3 PAH PAIP2B PALM PALM3 PALMD PAMR1 PAPPA PAPPA2 PARD3B PARVA PAX1 PAX6 PAX9 PBX1 PCDH1 PCDH10 PCDH15 PCDH18 PCDH7 PCDHB1 PCDHB12 PCDHB14 PCDHB2 PCDHB3 PCDHB4 PCDHGC5 PCLO PCSK1 PCSK4 PDE10A PDE11A PDE1A PDE1C PDE8B PDE9A PDYN PDZD2 PDZD4 PEAR1 PEX5L PF4V1 PFN2 PGAP4 PGCKA1 PGLYRP4 PGR PHF21B PHLDB3 PHYHD1 PHYHIP PIERCE1 PIEZO2 PIH1D2 PITPNM3 PITX1 PITX2 PKHD1 PKIG PKP3 PLA2G2A PLA2G2F PLA2G4D PLA2G4E PLA2G4F PLA2R1 PLAT PLCB4 PLCD4 PLCE1 PLCH1 PLCH2 PLEKHA4 PLEKHA5 PLEKHA6 PLEKHB1 PLEKHG4B PLEKHG5 PLEKHG7 PLEKHH1 PLEKHH2 PLEKHS1 PLK5 PLLP PLP1 PLPPR4 PLXNB1 PLXNB3 PNLIPRP1 PNMA8C PNPLA4 PNPLA7 PODN PODNL1 PODXL POLN PON3 POU2AF1 POU2AF3 POU2F3 POU3F3 POU5F1B POU6F1 POU6F2 PPARGC1A PPFIA3 PPIL6 PPL PPM1E PPP1R1A PPP1R1B PPP1R42 PPP1R9A PRDM16 PRDM9 PRICKLE2 PRKAA2 PRKCZ PRKD1 PRMT8 PRODH PROM1 PROSER2 PRPF40B PRR15L PRR18 PRR22 PRR29 PRR36 PRRG2 PRRG3 PRRT2 PRRT3 PRSS16 PRSS22 PRSS8 PRTG PSG4 PTCH1 PTCH2 PTCHD1 PTCHD4 PTCRA PTPN14 PTPN21 PTPN3 PTPRB PTPRD PTPRF PTPRG PTPRN PTPRN2 PTPRQ PTPRS PTPRU PXDN PYCR1 PZP RAB15 RAB17 RAB25 RAB26 RAB36 RAB3B RAB40B RAB6B RABL2A RADIL RALGPS1 RAP1GAP RAPGEF5 RARB RASD2 RAVER2 RBBP8NL RBFOX1 RBFOX2 RBFOX3 RBM24 RBMS3 RBPMS RDH12 RDH8 REEP2 RELN RERG RET RFX4 RGMA RGN RGS22 RGS5 RGS6 RGS7BP RHBDF1 RHPN1 RHPN2 RIBC1 RIBC2 RIC3 RIIAD1 RIMBP2 RIMKLA RIMS1 RIMS2 RIMS4 RIPK4 RND2 RNF148 RNF152 RNF17 RNF183 RNF207 RNF212 RNF223 RNF224 RNF32 ROBO1 ROBO2 ROPN1B ROPN1L RP1 RPGRIP1L RPH3A RPL14 RPL18A RPL19 RPL29 RPL37 RPS15 RPS18 RPS25 RPS28 RPS4X RPS6KA6 RRAS2 RSPH1 RSPH10B RSPH14 RSPH4A RSPH9 RUNX1T1 RYR3 SACK1B SACK1D SACK1E SACK1F SALL2 SALL4 SAMD12 SAMD15 SATL1 SAXO1 SAXO2 SAXO4 SCARF2 SCGB1A1 SCGB3A1 SCN1A SCN2A SCN3A SCN3B SCN5A SCN7A SCNN1A SCNN1B SCNN1G SCUBE3 SCX SDK1 SDK2 SDR16C5 SEC14L3 SEC14L5 SEC14L6 SELENBP1 SEMA3A SEMA3F SEMA4C SEMA4G SEMA6C SEMA6D SEPTIN5 SERHL2 SERP2 SERPINB11 SERPINB3 SERPINB7 SERPINI2 SERTAD4 SETBP1 SGCE SGK2 SGSM1 SH3BGRL2 SH3D19 SH3GL3 SH3RF2 SHANK1 SHANK2 SHC2 SHC3 SHH SHISA2 SHISA4 SHISA6 SHISA9 SHROOM2 SHROOM3 SIAH3 SIGLEC12 SIM1 SIM2 SIX2 SIX4 SIX5 SKIDA1 SLC10A5 SLC12A3 SLC13A2 SLC13A3 SLC13A4 SLC13A5 SLC15A2 SLC16A11 SLC16A14 SLC16A2 SLC1A6 SLC22A17 SLC22A2 SLC22A23 SLC23A1 SLC25A23 SLC25A4 SLC26A1 SLC26A5 SLC26A9 SLC27A2 SLC28A2 SLC29A2 SLC29A4 SLC30A8 SLC35F3 SLC35F4 SLC38A3 SLC46A2 SLC47A2 SLC4A11 SLC4A3 SLC51A SLC52A3 SLC5A12 SLC5A7 SLC6A1 SLC6A15 SLC6A17 SLC6A4 SLC6A9 SLC7A2 SLC7A3 SLC9A2 SLC9C2 SLCO1A2 SLIT2 SLITRK5 SLITRK6 SMAD9 SMAGP SMIM5 SMOC2 SMPD3 SNAP91 SNCAIP SNED1 SNTG1 SNTN SNX31 SOHLH1 SORBS2 SORCS1 SOX11 SOX15 SOX21 SOX9 SPA17 SPAAR SPACA9 SPAG16 SPAG17 SPAG6 SPAG8 SPATA17 SPATA18 SPATA24 SPATA3 SPATA31D1 SPATA31H1 SPATA4 SPATA6L SPATS1 SPDEF SPEF1 SPEF2 SPEG SPMAP2L SPMIP6 SPOCK3 SPRY4 SPTBN2 SPTBN4 SRCIN1 SRD5A2 SRGAP3 SRMS SRRM4 SSUH2 ST6GAL2 ST6GALNAC1 ST6GALNAC5 ST8SIA5 STAB2 STAC2 STAP2 STARD10 STATH STC2 STK32A STK33 STMND1 STON2 STOX1 STRA6 STXBP1 STXBP5L STXBP6 SULT2B1 SUSD4 SVEP1 SVOP SVOPL SYBU SYN3 SYNDIG1 SYNGAP1 SYT12 SYT13 SYT14 SYT17 SYT2 SYT5 SYT9 SYTL2 TACC2 TAGLN3 TANC1 TBX1 TBX15 TBX4 TCEA3 TCF24 TCF7L1 TEAD1 TEAD3 TECTA TEK TEKT1 TEKT2 TEKT3 TEKT4 TEKT5 TEKTIP1 TENM3 TENM4 TENT5B TERT TEX15 TEX26 TEX46 TEX9 TFAP2A TFAP2C TFF3 TGM4 THRB THSD4 THSD7B TIPE1 TJP1 TJP3 TLE2 TLL1 TLL2 TMC3 TMC5 TMEM108 TMEM116 TMEM120B TMEM130 TMEM132B TMEM150C TMEM178A TMEM184A TMEM200C TMEM212 TMEM213 TMEM215 TMEM231 TMEM232 TMEM25 TMEM40 TMEM44 TMEM45A TMEM47 TMEM52 TMEM54 TMEM59L TMEM63C TMEM67 TMEM8B TMEM98 TMPRSS13 TMPRSS2 TMPRSS7 TNFRSF19 TNN TNNI3 TNR TNS2 TNS4 TOGARAM2 TOM1L1 TOX3 TP53AIP1 TP73 TPPP3 TRAF4 TRDN TRIM17 TRIM29 TRIM67 TRMT9B TRO TRPC1 TRPM3 TRPM5 TRPM8 TRPV4 TSGA10 TSHZ2 TSNAXIP1 TSPAN10 TSSK1B TTBK1 TTC12 TTC16 TTC21A TTC22 TTC23L TTC29 TTC34 TTC39A TTC6 TTLL10 TTLL13 TTLL6 TTLL7 TTLL9 TUB TULP3 TUSC3 TWIST2 UBXN10 UGT2A1 UMODL1 UNC5D UNC79 UNC80 UROC1 USH2A USP2 USP43 USP54 USP6 VASH2 VEPH1 VIPR1 VIPR2 VSIG10L2 VSIG2 VSTM2A VSTM2L VWA2 VWA3A VWA3B VWA5B1 VWC2 VWC2L WASF3 WDR31 WDR38 WDR49 WDR86 WDR87 WDR90 WDR93 WDR97 WFDC1 WHRN WIPF3 WNK2 WNK3 WNT16 WNT3A WNT7A WNT7B WSCD1 WT1 WTIP WWC1 WWTR1 XKR4 YAP1 YBX2 ZAN ZBBX ZBTB8B ZC2HC1C ZFHX4 ZFPM2 ZFR2 ZIC1 ZIC3 ZIC4 ZMAT4 ZMYND12 ZNF135 ZNF157 ZNF19 ZNF273 ZNF391 ZNF423 ZNF462 ZNF474 ZNF497 ZNF536 ZNF541 ZNF556 ZNF606 ZNF703 ZNF704 ZNF750 ZNF774 ZNF793 ZNF827 ZNF853 ZPLD1 ZSCAN1 ZSWIM5 ZYG11A
